Source: Rummagene, which extracts columns of genes from supplementary tables. Genes are given as human symbols even where the study used another organism, and not in the table's order.

Genes (7): MERTK, CALM1, RB1, CCND1, CDK6, CAMK2A, CDK4
Column: can-23-3334_supplementary_figures_and_tables_suppsm.docx-0-Antibody

Genes (5): MERTK, CALM1, LCK, CCND1, ACTB
Column: can-23-3334_supplementary_figures_and_tables_suppsm.docx-1-Gene

Paper: PMC11063761
